Paper: PMC3840729
Source: Rummagene, which extracts columns of genes from supplementary tables. Genes are given as human symbols even where the study used another organism, and not in the table's order.

Column: v1.xml-Table-Cross
Genes (10): C12orf57, C2, C3, C4A, C5, C6, C7, C9, PLAC8, SUPT20H
